Paper: PMC12016920 (part 1 of 3)
Source: Rummagene, which extracts columns of genes from supplementary tables. Genes are given as human symbols even where the study used another organism, and not in the table's order.

Column: jciinsight-10-184128-s270.xlsx-Supplemental_Table_S5-List_of_293_differentially_expressed_genes_in_the_QIV-HD_arm; jciinsight-10-184128-s271.xlsx-Fig_2A-B-List_of_293_differentially_expressed_genes_in_the_QIV-HD_arm
Genes (290): DUSP5, C1orf162, MT2A, BATF2, DMXL2, PSMB10, S100A12, TMEM176B, RUBCNL, ETV7, MGAT4A, GBP3, DGLUCY, ITK, OGFR, RNF213, BAZ1A, FAR2, KRT23, KARS1, KCNJ15, SOCS1, TAP2, MVP, FAS, ATF3, CEACAM5, TCN2, LY6E, EPB41L3, RIPK2, SIPA1L1, ANKRD36, ETS1, LHFPL2, GNG5, BANF1, SPATS2L, DRC8, STAT2, SLC26A8, KREMEN1, FCER1G, VAMP5, APOBEC3G, CXCL10, LAMP3, S1PR1, NUCB1, RIGI, PIK3AP1, FCMR, LIMK2, TFEC, TMX4, LIMK1, SNX10, LST1, PSME2, CASP5, SESTD1, MTHFD2, CD96, EPHA4, SRBD1, IFI44, TMEM268, WSB2, PSME1, VAMP3, MX1, AIF1, SP140, CEACAM1, MCTP1, EIF2AK2, PLAAT4, BST2, ICAM1, NPC2, TRIM5, RTP4, LAP3, NAGK, SLPI, GZMK, HLA-DRB1, MEFV, CASP1, LPCAT2, JAK2, PML, AIM2, TRIM22, KLF5, IFIT3, PRKCH, PSMB4, PSMB8, IFI6, PAK1, GNB4, CBR1, CALHM6, TNFAIP6, P2RY14, TC2N, LACTB, TMEM150B, ANKRD22, HLA-DPA1, FCGR2B, ISG20, C4BPA, IFITM1, WDFY1, PRDX1, P2RX7, GBP2, MLKL, MSRB2, STAT1, OASL, GCH1, AGTRAP, SLAMF8, TIFA, RORA, DDX60, CMPK2, CD300E, GSTK1, KCNJ2, CNDP2, BAK1, SQOR, ANXA2, PRRG4, CAPNS2, FBXO6, PSENEN, UBE2L6, PI3, PDCD1LG2, TCF7, CMTR1, IL7R, NLRC5, DYNLT1, DTX3L, APOL6, TAP1, IFI44L, IRF7, TNFRSF14, DOCK4, PRR11, HLA-DMA, ATG3, ADAP2, PSMB9, NOD2, KLF12, TRAFD1, PLAUR, CACNA1E, SECTM1, GPR183, PLA2G7, IFIT2, GBP1, TRANK1, PRCP, SCARF1, STX11, CAMK4, ATP5MF, LYSMD2, CIMAP1B, STK3, NELL2, TAPBPL, VSIG1, CCRL2, DHRS9, DAPK2, CD274, FFAR2, FRMD3, CD28, CHMP2A, PDE4B, IRF9, EEIG1, PLSCR1, PARP14, DHRS12, ANKRD36C, HLA-DRA, CDC42EP2, ITPK1, EPSTI1, CLEC6A, SHTN1, FLVCR2, GRAMD1B, ERAP2, LMNB1, IFIT1, RSAD2, NUB1, OAS1, MT1B, PSTPIP2, VPS9D1, TYMP, PARP12, HLA-DMB, HAVCR1, NMI, TYROBP, FGD2, TNFSF13B, ABLIM1, IRF1, SERPING1, HLA-DQB1, COPE, TNFAIP2, OAS2, DNAJA1, PLEKHO1, SLCO4C1, POLB, APOL3, DENND1A, MYOF, PRKACB, TMSB10, PLBD1, TNFSF10, XAF1, GBP4, APOL2, CARS2, DAPP1, IL1B, GPBAR1, PARP9, TMEM140, LGALS9, CCN3, CD300C, GBP5, STN1, APOL1, SAT1, ZBTB25, SORT1, GBP6, ZBP1, COX8A, CXCL16, IFIT5, GALNT14, CARD16, CALCOCO2, IFI35, IFIH1, HERC5, BLOC1S1, C3AR1, MICB, TLR7, RCAN3, DUSP3, GCNT4, PSMA4, SAMD9L, OAS3, TRIM21, PSMB3, WARS1, IDO1, XRN1, DDX60L, RBCK1, PRELID1, RNASE2, CD59

Column: jciinsight-10-184128-s270.xlsx-Supplemental_Table_S6-Unnamed_13; jciinsight-10-184128-s271.xlsx-Fig_2C-Unnamed_13
Genes (94): FCER1G, MICB, LGALS9, PLSCR1, ZBP1, STAT2, BMPR1A, TYROBP, S100A12, COX8A, AIF1, TAP2, INPP5E, CASP5, GOLGA2, CLDN5, MACROH2A2, PSME2, APOL2, FFAR2, OAS3, CBR1, TLE3, LACRT, LAMP3, PSPC1, FOXK2, SHH, IFI6, GBP4, BLOC1S1, PLAAT4, WARS1, MAP4K1, RSAD2, HLA-DRB1, CXCL10, PSMB8, SLAMF8, IDH3G, NDUFA9, RIGI, TRIM21, CENPL, ATP5MF, TRIM22, APOL1, PML, SERPING1, OAS1, PARP14, HERC5, LILRB1, CD274, APOBEC3G, NPM1, IFI44L, VPS9D1, IFIT1, XAF1, PRDX1, TPI1, GEMIN5, IFITM1, DGKQ, CEACAM1, GBP5, IFIH1, PI3, GBP1, TIFA, PSMB10, ZNF280C, LAT, TMEM17, PARP9, SECTM1, NR4A3, LRP6, CASP1, TUBA4A, CCL19, EDN3, DDX60, UBE2L6, CHD7, MT2A, HLA-DMA, POMP, CTCF, IDO1, TNFAIP6, PSTPIP2, STAT1

Column: jciinsight-10-184128-s270.xlsx-Supplemental_Table_S6-Unnamed_14; jciinsight-10-184128-s271.xlsx-Fig_2C-Unnamed_14
Genes (118): ARID2, HERC5, STAG2, OASL, ERBB2, RHOQ, LEF1, CD274, EIF2AK2, DGKE, ZAP70, PTGS2, APOL1, IFIT3, FPR2, PDCD1LG2, LGALS9, ZBP1, GBP5, IFT122, LACRT, VPS9D1, LILRB4, CYBB, LPCAT2, AIF1, FAS, PSMD4, MYC, STAT1, ATP5F1D, NOD2, RTN4, GBP2, GBP4, ATP6V0D1, TNFSF10, MEF2D, ATP5MC1, TRAFD1, POU2F1, PARP9, PSME2, MT1B, GNG2, RSF1, DTX3L, CEP20, OAS3, CD59, P2RX7, DYNLL2, PSMB9, RIGI, CLEC6A, RSAD2, KMO, DMXL2, TRIM22, FCER1G, MX1, MLYCD, TAP1, UQCRC1, KARS1, TYROBP, IFI6, CASP1, IFIH1, IFIT2, PPP3CC, IHH, PLA2G4A, FFAR2, IDH3B, AIM2, BST2, S100A12, APOBEC3A, CASP5, DUSP3, SLAMF8, LILRB1, OAS1, MSRB2, CLDN18, TRIM21, PLSCR1, CSTA, FBXO6, HLA-DPA1, BBS1, XAF1, IFITM1, TMEM176B, LY6E, TIFA, RIPK2, MVP, GBP6, HLA-DRB1, WDFY1, IFIT1, CARD16, IDO1, NOG, NUDT16, ZNF280C, PSME1, NDUFA12, MRNIP, HINT1, CFAP54, CXCL10, NAGA, CEACAM1, HLA-DRA, HK3

Column: jciinsight-10-184128-s270.xlsx-Supplemental_Table_S6-Unnamed_15; jciinsight-10-184128-s271.xlsx-Fig_2C-Unnamed_15
Genes (133): FCER1G, PSME1, CST3, OAS1, IL1B, FCGR2B, GBP3, MVP, PLSCR1, STAT2, NDUFA9, LGALS9, CXCL10, TRAFD1, TRIM21, CD74, BAK1, MEFV, PGK1, XAF1, GBP2, AIF1, RAB11FIP3, CHMP7, DUSP6, CARD16, GBP4, KYNU, IDO1, LTBR, ATP5F1D, CEBPB, MT1E, SERPINA1, IDH2, CCR7, NOD2, IRF1, CEACAM1, LGALS1, IFIH1, PSENEN, TRRAP, PDE4B, IFI35, CASP1, NPC2, TGFBR3, MARVELD3, PDCD1LG2, HLA-DRA, ADRM1, HLA-DPA1, IFIT1, WNT7A, DTX3L, GSTP1, HINT1, PLA2G7, ADAR, GBP6, SOD2, PPP3R1, PRDX1, CD33, FGF9, LAMTOR5, HLA-F, BMP4, STAT1, LY6E, BBS10, LIPE, BST2, PPP3CB, PTGS2, ATP5MC1, LAMP3, H2BC13, TRIM22, ATP6V0D1, PARP12, SOCS1, IL15, UQCRC1, C4BPA, PPIE, TGFB1, FFAR2, HERC5, DGKQ, TRIM5, PSMB8, CHMP2A, CLEC4E, AIM2, KCNJ2, ANP32E, PSME2, ZBP1, PSMB10, IFIT2, BBS4, HLA-DRB1, NMI, RBCK1, FBXO6, APOBEC3B, MR1, BTRC, RIPK2, TIFA, DLGAP5, JAK2, LILRB1, RHBDF2, OASL, TBX2, TNFRSF14, NDUFB6, HK3, FLNA, FPR2, RAB39A, CDC42BPG, NLRC5, HLA-DMB, FAS, PPP3CC, PML, IFIT3, RIGI, NLRC4

Column: jciinsight-10-184128-s270.xlsx-Supplemental_Table_S6-Unnamed_16; jciinsight-10-184128-s271.xlsx-Fig_2C-Unnamed_16
Genes (152): TRIM21, BMPR1A, RIPK2, BID, ATP6V1F, HLA-G, NLRC5, PSMB10, XCL1, PSME1, NOD1, PRELID1, TGFBR3, IFI35, AIM2, STAT1, NMI, OAS1, FBXO6, MYOF, F2RL1, DUSP3, CST3, VANGL2, SKI, FAS, CASP4, MX1, BAK1, FCGR2B, PARP3, S100A8, DTX3L, MIA3, CTSH, GCH1, PLA2G7, PYCARD, NEK9, TRIM5, DDX60, NOD2, RIGI, LST1, RNF213, IRF1, CLASP1, SCIMP, ATG3, PIK3AP1, EIF2AK2, CLEC6A, S100A12, P2RX7, GBP2, IL12RB1, ATP5PF, LILRB1, DYNLL2, ERAP2, TRIM38, CD36, PSMB9, IFI6, SOCS1, VNN1, PLSCR1, CD1C, PPP3CB, TNFSF13B, IRF7, MCM8, HLA-DMB, PDCD6IP, LGALS1, ATP5F1D, APOBEC3A, PML, NEK11, C3AR1, OAS3, GBP6, SLPI, CD300A, NDUFA12, PPP3R1, SLC31A2, IFITM2, BTN2A2, CARD16, S1PR1, CD33, GSTP1, ATP5MC3, SERPINB9, PPIE, TMEM59, IFITM1, CD46, MT1X, TNFSF10, RBCK1, SH2B3, ZBP1, TASL, PLAUR, SCARF1, NECTIN2, TGFB1, AIF1, IFIH1, PLBD1, RALB, HLA-DPA1, TYROBP, CD74, LGALS9, NDUFA11, PSMG2, ICAM1, IFT172, TAPBPL, IL1B, DGKH, STAT2, UBE2L6, MEFV, ENO1, NCF2, RAB39A, APOBEC3F, TEAD2, RNASE2, BCL9, KARS1, RCOR3, PGK1, RORC, TLR7, AATF, LAMTOR4, H2BW1, BATF2, CASP1, SDHB, JAK2, PDE4B, IDH1, FPR2, HLA-DRB1, PSMB3, SOX9

Column: jciinsight-10-184128-s270.xlsx-Supplemental_Table_S6-Unnamed_17; jciinsight-10-184128-s271.xlsx-Fig_2C-Unnamed_17
Genes (158): RARA, P2RX7, IRF1, CLC, PQBP1, HLA-DMB, CD46, PTPN6, STAT1, ATP5PF, PSMA4, S100A12, BCL9L, RPS3, APOL3, PID1, RBCK1, PML, ZC3H8, LILRB4, CD74, HLA-A, RNF31, NLRC5, CTSH, TRIM38, GBP7, CSNK1D, OAS1, FFAR2, MX1, IFITM1, PSMB10, NOD2, LGALS9, MFSD1, PRKCD, IFIT1, ATP6V0D1, PPP3CB, NMI, RIPK2, JUN, BAK1, LY6E, SMARCD1, CHMP2A, PLSCR1, PKM, PPP3CA, PSME1, PARP11, ATP5MC2, PLA2G4A, F2RL1, APOBEC3B, ZBP1, CXCL16, CARD16, FPR2, TNFSF10, GSTP1, SLC45A3, PRELID1, JAK2, C3AR1, PLCE1, S100A8, MERTK, RIGI, PIK3AP1, CASP4, TRIM5, STK3, DUSP6, DNAJA1, S100A9, PLA2G7, CD36, PSMD13, CASP1, CIITA, NLRC4, HLA-DRA, OAS3, KDM2B, AIM2, PTPN22, IFITM2, HLA-DPA1, MT1F, CCR1, SSX2IP, OAS2, COX5B, SPDL1, TRAFD1, IL15, CD33, ENO1, RBM15B, PSMB8, MYT1, FCGR2B, MEFV, ERAP2, ISG15, XCL1, IFI16, ATP6V1F, SCIMP, IFI6, KLF4, IFNK, STAT3, NECTIN2, LILRB1, TNFRSF14, ZBTB7B, LILRB2, TCIRG1, NINJ1, TRIM21, TYROBP, IL1B, H2BC26, MT1X, DUSP10, IFI35, UQCR10, PSMB9, DDX60, TBCD, VSIG4, TIMP1, NUB1, IFIH1, TLR7, APOBEC1, RALB, TASOR, HLA-DRB1, CXCL10, NDUFB11, ATP5MC3, TEAD2, NRDC, BST2, MSRB1, ACO1, PYCARD, HLA-G, CYBA, BID, RTTN, VRK2, GBP2, MLKL

Column: jciinsight-10-184128-s270.xlsx-Supplemental_Table_S6-Unnamed_18; jciinsight-10-184128-s271.xlsx-Fig_2C-Unnamed_18
Genes (165): LILRB1, CD40, TCIRG1, CIITA, PGLYRP1, GSDMD, LILRB2, CARD16, LEF1, HLA-DQB1, PSMB10, RIPK2, HLA-DMB, P2RX7, TRIM38, HLA-DRB1, MEFV, ATP5PO, H1-1, ATP5MC3, SNX10, SMAD4, TYROBP, IDH3A, IL3, TAPBP, STK3, CFP, KREMEN1, TRIM22, MBOAT2, MMP9, TIFA, HLA-G, LILRB4, DUSP3, SOCS1, PTPN6, TAP2, TOX, PSMB8, NDUFA2, IRF1, CASP4, NFATC1, ATP5MC2, CHMP2A, IFI6, ILK, PSMB3, BID, GCH1, PYCARD, SNAI2, XCL1, VSIR, PQBP1, GSN, STAT3, IFI16, APOBEC3G, FCN1, LY96, PKM, PDK2, NOD2, CCR2, ZBP1, CARD9, NMI, ATP6V1B2, LRRK2, POLB, CCR1, CEACAM1, CXCL9, PML, MSRB1, GBP2, APOBEC3F, OAS1, PRKCD, NDUFB6, TMEM107, FCGR2B, AIF1, CLC, BST2, TRIB1, HLA-F, CD44, KARS1, SMC1A, EIF2AK2, C3AR1, NPM1, RNASE2, PSMB9, MR1, CYB5R4, IL1B, MAP4K5, MSH2, MT1F, LMO3, ALPK1, RALB, ANXA4, JAK3, SERPINB9, CSTB, ITGB1BP1, NDUFS8, CLEC4E, TGFB1, PSENEN, CD86, TBK1, GAPDH, SLAMF8, MAPRE2, ADM, DCTN1, PSMB4, FPR2, IFT54, KPNA2, TLR7, PARP10, CYBB, ADAR, SCPEP1, MX1, NMUR1, CLDN11, MT1A, MICB, USP18, LCN2, PLA2G7, LGALS9, IFIT1, HTRA2, IFI35, ATP13A2, CXCL16, CASP1, SOD2, IRF7, PDE4B, MYT1, NLRC5, LGALS1, DGKG, CYBA, GPBAR1, CGAS, STAT1, TRIM27, GSTP1, OASL, CLEC4A, ABI3, JAK2, OAS2

Column: jciinsight-10-184128-s270.xlsx-Supplemental_Table_S6-Unnamed_19; jciinsight-10-184128-s271.xlsx-Fig_2C-Unnamed_19
Genes (167): IFIT1, MX2, H4C7, DYSF, SLPI, ATP5F1B, IL1B, WNT5A, ADAR, LILRB2, ATP6V1B2, ATP5PD, IL31RA, PYCARD, MX1, TMEM17, LGALS9, GBP2, TRIM5, PPIB, BBS4, HLA-DRB1, MT1X, IL12RB1, FGR, S100A12, NDUFA13, PSMA4, ZNF714, KPTN, GSN, FCN1, PASK, TRIM22, RSF1, RNF31, LACTB, TRIM25, SNAI2, PSMB9, TGFB1, JAK2, RNASEL, ABI3, TYROBP, EIF2AK2, ACOD1, PLSCR1, XCL1, APOBEC3G, NMI, KPNA2, DGKD, ARMC2, LILRB1, PRKCD, CCR2, PPP3CA, HLA-DPA1, C3AR1, MEFV, CARD16, SAMHD1, CD14, CD46, IL15, IRF1, NFATC3, ATP5MC2, CD74, SCIMP, PFKL, LILRB4, IRF7, PRR5L, ACLY, SRC, HLA-DRA, KREMEN1, VRK2, OAS1, MT1A, FLOT1, NDUFS7, FCGR2B, ATF3, ZC3H12A, RAC1, COX6B1, MNDA, NLRP3, RELB, ITGB1BP1, HCAR2, PSMB8, TIFA, CSK, ENO4, STK3, GAPDH, AXIN2, ABHD3, AIM2, TPX2, GOLGA8H, VSIR, BCL10, CFP, PSMA6, CGAS, TLR7, PRELID1, FFAR2, ATP6V0E1, PSMB3, HK2, IFI16, APOBEC1, TNF, TAP1, GRN, SLAMF8, HSP90AA1, SH3PXD2B, TRAFD1, HLA-G, IFI35, DEFA4, CSTB, NDUFS8, SP3, MT1M, BID, IFITM1, FCER1G, TBK1, PSMB10, CASP4, USP7, FPR2, ECT2, PDE4B, TOPORS, STAT3, GSTP1, TESPA1, BPI, ICAM1, HLA-F, HLA-A, IFIH1, NOD2, BTN2A2, HERC5, FLCN, S100A8, PIK3AP1, P2RX7, DUSP1, NOD1, F2RL1, PML, RIGI, CLEC4A, GSDMD, HLA-B, ERN1

Column: jciinsight-10-184128-s270.xlsx-Supplemental_Table_S6-Unnamed_20; jciinsight-10-184128-s271.xlsx-Fig_2C-Unnamed_20
Genes (158): DUSP3, CASP4, CD33, STAT1, NLRC4, IFITM1, DEDD2, UNC93B1, PSMB3, FCGR2B, AFDN, ELANE, NOX4, ISG15, F2RL1, IFT38, RNF213, MITD1, TRIM26, GBP7, CDK5R1, CHUK, ANXA3, IFNA16, OXA1L, FPR2, ACOD1, GBP2, FFAR2, S100A9, BPI, LGALS9, ZC3H12A, GHR, HSPD1, TLR8, MBOAT7, IFIH1, ATP5PO, SIRT1, CD40, ITGB1BP1, GBP3, NFATC2, NOD1, TSG101, LILRB1, CD36, COX6A1, VSIR, TASL, POLE3, CD46, DTX3L, IL10, MT1M, MT4, CAMK4, CUL1, TCF7, S100A8, PSMA2, HLA-DRB1, IL15, PLCE1, MX2, GAPDH, PLA2G7, IL12RB1, HDAC4, ATP5F1B, IRF1, PSMB9, C1QB, ENO4, MICU1, NDUFA13, OFD1, SOD2, PYCARD, JAK2, SMC1A, PSMA4, RNASE2, STAT3, PARK7, RAC1, HK2, OAS1, TLR7, ATP6V0E1, GPX1, PFKL, CAV1, TMEM107, BBS7, TNFSF13B, SHARPIN, HLA-B, PPARGC1A, RIPK2, NFKBIA, TNFAIP3, PML, DGKK, IL1B, CCR2, PLSCR1, NECTIN2, CD300LF, LILRB4, RIGI, ZNF714, FLOT1, TRIM27, H2BC13, FCER1G, TRIM21, GSN, PRKD2, PSMA3, IL31RA, NOD2, POLB, OASL, HVCN1, PSMB8, HLA-G, KARS1, BTN2A2, HLA-A, TBK1, TRIL, DUSP10, LDLRAP1, PSMB4, NMI, TMEM176A, SERPINA1, PRKCD, IRF7, SERPINB1, CD300A, GAS7, OAS2, SH2B3, LRRK2, LILRA2, ATP5F1A, ATP6V1G1, RNF128, CFP, IFIT5, NUB1, IRAK2, SEC13, SRPK1, CARD16

Column: jciinsight-10-184128-s270.xlsx-Supplemental_Table_S6-Unnamed_21; jciinsight-10-184128-s271.xlsx-Fig_2C-Unnamed_21
Genes (161): LILRB4, XRN1, SRC, LIN54, TRIM25, LTBR, IL12RB1, NLRC5, LGALS9, RUNX3, MICA, BBS1, TIMM50, ACTB, PPP1R15A, HLA-B, CUEDC2, S100A12, PRR5L, PDE4B, SPRY3, IL1B, IFITM2, RALB, CD46, CGAS, TCTN3, LILRB2, EIF2AK2, LIFR, IRF7, RIPK2, NCF2, MDH2, TYROBP, MT4, CLDN10, PSMA6, TRIM22, CD74, F2RL1, XCL1, NDUFS6, INCENP, FPR2, C1QB, LY86, NDUFA13, CHUK, IL15, CCL2, IFIT5, IRS2, TLR7, ATP5PD, STAT2, TLR1, FGR, DYSF, FCER1G, ISG15, MYL2, PLAAT3, ATP5PO, RARA, DUSP1, CLEC4D, NLRC4, NOD2, LILRA2, BCL7A, UBA52, PML, FCGR2B, IFNK, JAK2, CD36, FFAR2, NCF4, FUCA2, PSMB4, DUSP10, PSMA5, HLA-DQA1, PYCARD, HLA-G, TLR8, SEC24D, PQBP1, LRP1, TNFAIP3, TANK, ALPK1, S100A8, ATP6V1G1, ZC3H12A, STK3, RNF213, PPARGC1A, RNASEL, SOX9, SCARF1, PRKCD, IFITM1, MAN2B1, PRKD2, GBP3, HK2, DYNLT1, SLPI, PSMB3, CCRL2, SERPINB1, PTPN6, AVIL, LILRB1, GAS7, VSIR, PSMB8, MT1F, FMR1, HLA-E, DGKA, NFATC1, IFI16, TRIM21, MX1, TGFB1, SHARPIN, TRIL, CRTAM, PSMA4, NDUFA11, IFI35, TRIM26, RAB20, CLEC6A, TPX2, MICB, ATP5PB, GAPDH, CAV1, SLC3A2, IL20, USP18, ILK, SH3RF1, TNF, TIMP1, SCIMP, TBC1D32, PTX3, RAB31, CASP1, PSPC1, IFIH1, HSPA1B, CFHR2, JAK3, DUSP3, CD40

Column: jciinsight-10-184128-s270.xlsx-Supplemental_Table_S6-Unnamed_22; jciinsight-10-184128-s271.xlsx-Fig_2C-Unnamed_22
Genes (158): RAB31, RTN4, SAMHD1, CASP4, CLEC6A, RAB20, WSB2, C1QBP, MITD1, DTX3L, TNFAIP3, NDUFA3, HAUS5, UNC93B1, LILRB4, HDAC4, AAMP, HLA-E, OAS2, RIPK2, STOML2, PRKCD, NUB1, EFHB, HLA-B, PPARD, PFKL, HLA-A, CHI3L1, PRKN, CFL1, POLR2E, MT2A, RIPK1, ELANE, BCL10, SLPI, CAV1, CFAP126, IL1B, USP18, LY96, NLRC4, RNF31, GPX4, CYBA, LILRB2, KIF3B, ACOD1, LILRB1, ZNF730, HLA-DRB1, BST2, RARA, NOD2, NFATC3, STAT1, PSMA2, PFKFB2, TRIM5, S100A12, CARD16, UBA7, PSMB4, CHMP2B, CEP250, PKD2, RBCK1, PAK1, LILRA4, COX4I1, TBK1, CIITA, FPR2, PSMA4, SVBP, HLA-G, APOO, IRF7, TLR8, APOBEC3F, NRROS, H1-10, PQBP1, GSDMD, MOV10, P2RX4, HLA-DPB1, FAS, CD160, MT1A, JAK2, ATP5PD, PTX3, CASP1, RIGI, SBNO2, SERPINB9, CCL4, TRIM22, HSPA1A, S100A8, C1QC, ARL3, ISG15, PLSCR1, GBP3, ZC3H12A, IL15, SERPINB1, PSMB2, GUCY1B1, TRIB1, H2BC26, HTRA2, IL31RA, CFHR2, ILK, CARD9, FCGR2B, ATP6V0B, NR1H2, CHUK, NMI, HLA-DRA, ADM, STAT2, PSPC1, IFI35, NOD1, FCN1, CD46, CD36, CLC, PYCARD, IRAK3, ABI3, TNF, HASPIN, HLA-F, IFNA4, PSMA6, IFI16, BAZ1A, CD40, AIM2, TASL, C1QB, LRRK2, SH2B3, STAT3, PDE4B, PARD6A, IL1A, GHR, RILP, NLRP3, B2M

Column: jciinsight-10-184128-s270.xlsx-Supplemental_Table_S6-Unnamed_23; jciinsight-10-184128-s271.xlsx-Fig_2C-Unnamed_23
Genes (148): CCL2, CFL1, CHCHD3, LGALS1, TNFSF13B, MX1, HSPD1, STAT5A, IFIT5, NRDC, SHARPIN, YWHAE, CCR2, VAMP3, ATP6V0B, ZC3H12A, CARD9, TCF7L2, CGAS, PARK7, NFATC2, FPR2, ZNF730, PECAM1, STAT3, HAUS5, H1-1, HK2, PTPN6, DUSP6, LILRB4, S100A9, CLEC6A, DHX58, RELB, PRR5L, ATP5F1A, BAK1, CLEC4A, APOL3, VHL, DUSP10, NLRC5, CYBA, PSMB4, IL1B, HMGA2, RIPK1, CHI3L1, TLR7, IFIT2, AZGP1, COPS2, CUL1, STAT1, HLA-G, OGT, CD59, HLA-E, CLEC9A, CD46, LPA, LTF, FCER1G, HLA-DPA1, CD86, PRG3, VSIG4, JAK2, KASH5, DEFA4, CTSH, DICER1, HLA-DPB1, HLA-DRB1, B2M, PARP10, ACOD1, NLRP3, PYCARD, FCGR2B, F2RL1, SHFL, STOML2, TRIM21, PIM2, KIFAP3, MEFV, RHOH, CCL25, IFI16, FGR, HLA-DRB5, C1QC, MT1HL1, LRP1, APOBEC3F, USP18, IFNK, CD209, PSMA6, ISG15, NMI, NLRC4, TLR2, CARD16, IL15, LILRB1, CD36, CD38, PSMB3, ABRAXAS1, CAV1, CD33, NOD2, GRB2, BTN3A1, CD74, IFITM1, NFKBIA, TLR8, PSMA2, ADGRE2, MUL1, PSMA5, TNFRSF1A, PSMA7, NDUFB4, NUBP1, SLC44A4, CENPF, FCN1, CD68, CFHR2, MT2A, OASL, TYROBP, NUCB1, IRF9, ATP13A2, BTK, TOGARAM1, CYC1, BST2, SPIRE1, C5, SAMHD1, RBCK1

Column: jciinsight-10-184128-s270.xlsx-Supplemental_Table_S6-Unnamed_24; jciinsight-10-184128-s271.xlsx-Fig_2C-Unnamed_24
Genes (144): HLA-DPB1, XCL1, EPG5, MEFV, STAT3, IFIT2, PID1, PADI2, CEBPB, MVP, PDK4, ATP7B, NOD1, VHL, CORO1A, NDUFB11, JAK2, TYROBP, AIF1, PSMB3, HSP90AA1, IL15, C5, CGAS, ATP5F1A, LPL, GSN, RNASEL, POLR2E, PSMA6, KARS1, CCL25, RNF213, CCR2, F11R, H4C7, NEU1, CCL3, CD46, APOL3, RIPK2, ITGB1BP1, PSMA4, PSMA5, HLA-A, PKD2, IFNA2, VCPIP1, IL12RB1, TBK1, TNFSF13, CD74, F2RL1, PIK3AP1, PRDX3, B2M, CASP4, ELANE, SLPI, IL1B, PGLYRP1, CD300C, C1QC, ATP5PB, ACTB, DUSP5, IFT122, CHUK, PRKCD, PAK1, TRIM27, GCH1, TRIM56, FCGR2B, MOV10, PDE4B, TNFAIP3, APOA4, TRIM5, ILK, LILRB1, OFD1, FFAR2, MPP7, TRIM38, CASP1, CD36, GRK2, MT1HL1, LTF, PYCARD, LRRK2, HCK, NAP1L2, PSMB8, USP18, TRIM21, OAS2, RTP4, AZGP1, VAMP3, ZNF664, SPIRE1, SERPINB6, IFT56, NDUFA13, IFITM1, AKIRIN2, ACOD1, FRRS1, NLRC3, IRF1, GSTP1, PTGS2, PSMA2, NDEL1, MAP3K9, S100A8, HOATZ, LDB1, TNFRSF14, PSMB1, MSR1, ANXA4, DICER1, VSIR, SHARPIN, IL10, NDUFB1, TLR8, GHR, FPR2, C2, ENPP2, PSMD8, FCN1, CD40, TTC17, SOD2, CUL1, TLR2, LILRB4, CYBA, MNDA

Column: jciinsight-10-184128-s270.xlsx-Supplemental_Table_S6-Unnamed_25; jciinsight-10-184128-s271.xlsx-Fig_2C-Unnamed_25
Genes (135): NINJ1, RIGI, ISG15, NPHP4, TASL, PSMA4, TLR2, PAK1, PSMA5, CCR2, JAK2, C5, PARVA, HLA-DPB1, CHD7, ATP6V1E1, POLR2L, LRRK2, TYROBP, CAPG, CD36, STAT3, HSP90AA1, TRIM25, TRIM21, OASL, CDKN1A, KIF3B, NLRP3, H3-4, MT2A, CYBB, ATP5PB, PSMB4, SLC7A5, GRIN2A, RBCK1, LILRB1, DCTN3, ZNF664, PFKFB2, GCH1, LSM14A, PSMD8, GPX1, PSMB2, SERPINB2, ZAP70, APOA4, TLR8, PYCARD, NDUFA8, PTPN6, CLDN12, CLEC4E, HSPA1B, TLR3, CTSZ, PSMA3, CEP290, CD33, VSIG4, C1QBP, IL15, HLA-E, CAV1, TNFSF13, EFHB, C2, SP3, TRIB1, FCN1, IL1B, LILRB4, UQCR10, GAPDH, PSMA2, SLC15A4, CCL3, CD46, ACOD1, TNF, OAS2, GBP3, ANXA2, NOD2, CD14, CD74, NLRC4, TNFRSF10B, TLR7, TGFB1, GSTP1, S100A9, ABCG2, HLA-DQB1, TRIM38, CCL2, FPR2, RIPK2, POLE3, HLA-C, PDCD2, EIF2AK2, SH2B3, RSF1, PID1, FFAR4, CYBA, ALOX5, BTN3A1, HLA-DRB1, IFI16, TRIM27, LY96, LGALS9, BST2, PARK7, RTP4, TNFAIP3, PSMA6, TCF7L2, PSMB3, XCL1, LILRB2, ISG20, PRKCD, BCKDK, STAT5A, TSPAN17, ZC3H12A, LMO3, CD86, RORA, CUL1

Column: jciinsight-10-184128-s270.xlsx-Supplemental_Table_S6-Unnamed_26; jciinsight-10-184128-s271.xlsx-Fig_2C-Unnamed_26
Genes (137): PRKD2, TLR2, BTN2A2, C1QBP, PTGS2, CXCL9, PSMB4, CCL23, LGALS9, NDUFA2, ERLIN1, MITD1, PAK1, PRDX4, ITGB3BP, LMTK3, MTCH2, NDUFS7, FTL, TRIM27, PSMA7, EIF2AK2, CYBA, TNFRSF14, IFIT5, CD36, RBCK1, DVL1, CAV1, RIGI, SPI1, CLEC6A, CHUK, TNFSF15, LPL, C3AR1, CCL2, GSDMD, PSMA4, BBS10, SERPINB1, CD74, FLCN, IFNB1, ZC3H12A, HTRA2, LY96, TNFRSF1A, ISG15, HTATIP2, NINJ1, ATP5ME, BST2, SEC13, LIN54, CEBPB, CHIA, TBK1, SP3, MBTD1, SERPINI2, HLA-DRB1, PSMA2, F2RL1, SAMHD1, HSD17B10, USP18, LILRA4, CYBB, PSMA5, GSTP1, NOD1, PYCARD, C2, LILRB2, LTBR, HLA-G, STARD10, IFT57, WAS, RUBCNL, FLOT1, DRD3, HSPA1A, MYD88, PSMB2, NRDC, GSN, AP2S1, WNT5A, IL1B, STRN, IFI16, ABRAXAS1, FPR2, MX1, NUB1, HLA-DRA, RIPK2, TMEM106A, TGM2, PDIA3, ELANE, CDKN1A, CCR1, SERPINA1, ANP32B, CASP1, DCTN3, DYNLT2B, CCL19, NDUFA13, TCIM, AIF1, MOV10, TNFAIP3, NFE2L2, CLEC4E, LILRB1, CCR2, TCF7L2, FLT3, ACOD1, NEDD9, OASL, BTN3A1, RELB, RAB32, MEFV, NR1H2, IRF7, TASL, CD300E, PSMA6, PARK7, SCIMP, PSMD8

Column: jciinsight-10-184128-s270.xlsx-Supplemental_Table_S6-Unnamed_27; jciinsight-10-184128-s271.xlsx-Fig_2C-Unnamed_27
Genes (130): CUL1, LILRB4, LILRA4, ADM, NFAM1, HLA-B, TWF2, S100A9, TLR7, CCR2, SLC8A1, IL10, TNFRSF1A, RNF19B, ACOD1, CCL23, C1QBP, PSMA7, OFD1, SAMHD1, CD46, IL20, PRKD2, MGST1, TNFRSF10B, MX1, AIM2, RNH1, LRRK2, LSM14A, CCR1, PDE4B, EIF2AK2, OASL, H1-10, RAB34, FGR, GPR84, TRIM56, PSMA5, CKLF, GORAB, PSMD4, GPS2, XCL1, PRKCD, OAS2, TNFAIP3, SLPI, PDCD2, NOD2, SAMM50, LILRB2, NUB1, AKR1C1, MYD88, CD40, SNAP29, SLC25A24, TOR1B, XAF1, CD74, CLEC6A, CXCL9, IFI16, GATA3, PSMA2, POLR2L, IFNK, IL1B, LY96, LAMTOR5, PCTP, PYCARD, CCL4, FPR2, CD86, HSP90AA1, LILRB1, MT1M, PSMB2, PSMA6, C5, SCARB2, ZC3H12A, DCTN3, DVL1, TLR5, CST3, ITGB1BP1, GSTP1, GRK3, MAPKAPK3, COX5A, PQBP1, CCNB1, TAPBP, HLA-DPA1, PSMA3, PARD6B, IFNA17, NDUFAB1, TLR8, EPO, RBCK1, TNFRSF14, IL1RN, AURKC, PSMB6, GCH1, DUSP6, LRPAP1, BCL10, F2RL1, AP2S1, SERPINB10, IFITM1, VSIG4, STAT3, FLOT1, PSMD8, CAMK1D, CBY1, TOPORS, TNF, PSMB4, GBP3, BID, ZNF679, EZH1

Column: jciinsight-10-184128-s270.xlsx-Supplemental_Table_S6-Unnamed_28; jciinsight-10-184128-s271.xlsx-Fig_2C-Unnamed_28
Genes (129): CUL1, PANK2, HLA-E, TYROBP, MARVELD2, TANK, ISG15, SERPINB6, BST2, AP2S1, PYCARD, MTCH1, IL1B, TLR8, ATP6V1G1, AIF1, TENT5A, CSNK2B, ACTB, MEFV, EDN2, TNF, LGALS9, PAK1, LTF, ADAMTS7, NAP1L2, TNFSF10, SLC4A11, GPS2, FPR2, F2RL1, PSMA2, ITGB2, CD33, NOD2, PAFAH1B1, CCR2, NDUFS8, LILRA5, TRIM27, TLR1, PSMD4, CTSZ, EHD1, CYBA, LILRB2, DGKQ, LCK, IL12RB1, NINJ1, PSMB1, RUNX1T1, RNASE3, GRN, SEC24D, VAMP8, CARD9, IRAK3, GSTP1, SYCP1, SERPINA11, SASH1, VSIR, CFHR2, NOD1, RNF114, IFI16, DHRSX, TMEM106A, LYN, PIM2, UBE2D1, ANXA3, UBA7, HCK, PSMA6, CD68, TLR2, MICOS13, RAB14, ICAM1, COMMD6, JAK2, ALOX5, CCL4, CKLF, DTNBP1, S100A8, SPRY3, TAPBP, C1QBP, MARCO, PSMA7, KIF17, CSNK1D, NLRP3, USP18, PSMD8, TTC8, DHX58, CEP250, PSMA5, HTRA2, SIRT1, PLSCR1, TIMP1, PGK1, ZNF679, CASP4, TLR3, ZSCAN26, TIFA, CLEC6A, MX1, GRB2, ELANE, HLA-DPA1, CHIA, BCL10, ISG20, HLA-A, CALCOCO2, PSMB7, TRIM5, TNFAIP3, BANF1, NDUFA6, PSMB2

Column: jciinsight-10-184128-s270.xlsx-Supplemental_Table_S6-Unnamed_29; jciinsight-10-184128-s271.xlsx-Fig_2C-Unnamed_29
Genes (128): CD8B, PSMD4, ZNF207, CUL1, CHI3L1, PTPN6, UQCRFS1, PSMA7, PALM3, CXCL16, CALCOCO2, PSMD8, CHMP5, PRKD2, CD36, PLSCR1, TMEM231, PSMA5, SEC61B, RTRAF, NFKBIA, USP15, IL15, LPIN2, ITGB2, ILK, DHX58, HELZ2, EIF2AK3, CD86, F2RL1, LSR, NDUFB3, PRCP, PLA2R1, RPGRIP1, TNFSF10, PSMC5, CAMP, LMO2, STAT3, NLRP3, S100A8, B2M, IRF9, SAMHD1, SPOCK1, CYBA, CD68, SERPINB2, TRIM26, TNF, FPR2, EIF2AK2, NOX4, LILRB4, HSPH1, IFNK, RELB, GTPBP1, CARD9, BBS5, MR1, LTBR, SYK, ISG15, SLC39A4, CHUK, TMIGD3, PSMA2, RNASE2, FGR, HLA-F, CYBB, PSMB1, PQBP1, HLA-DRB1, IL10, CDKN1A, CXCL9, TRIM5, USP37, EDN2, CASP10, CD14, USP18, NOD2, APOBEC3G, TLR1, IFNGR2, CCL25, ATF5, CD74, HLA-DQA2, SH2B3, LY86, CASP7, TMEM106A, PYCARD, PSMB2, HLA-G, CRADD, ADAMTS7, CD40, TLR8, EFHB, SAMD1, ZNF273, HMGB2, TRIM27, FLOT1, RAC1, TUBGCP3, RIPK1, TLR2, PSMA6, TNFSF15, IRF1, TRIM56, PSMA1, LILRA2, H3-4, LILRA5, RBCK1, MCOLN1, AKIRIN2, IFITM1, CD300A

Column: jciinsight-10-184128-s270.xlsx-Supplemental_Table_S6-Unnamed_30; jciinsight-10-184128-s271.xlsx-Fig_2C-Unnamed_30
Genes (110): RBCK1, PSMB2, LILRB2, LRRK2, AP2S1, S100A8, CD74, IL27, MX2, BPI, SLC31A1, ITGB2, HLA-DQA1, SERPINF2, LILRA5, BCL10, PSMC5, TASL, SLPI, IFIT5, CDK5RAP3, PCM1, XCL1, ZBP1, PRKD2, SLC44A2, ZSCAN26, NFKB1, NDUFA13, HSP90AA1, TRIM25, F2RL1, SLAMF7, TOPORS, TRIM56, CCL25, TLR8, SLA2, AURKA, PSMD3, SUPT16H, NFE2L2, SYK, PSMD8, CFAP20, MNDA, CHI3L1, KIF3B, DLG1, PPP1R11, IFITM2, PYCARD, HAND1, MYD88, CHD3, S100A9, NDUFB2, ZNF207, TNFRSF14, PSMD4, PLAGL1, S100A12, OLFM4, TNF, LGALS9, TMEM106A, TGFB1, CXCL16, PGK1, NLRP3, TRIM5, GRIN1, PSMB1, LRPAP1, TLR1, JAK2, IL1B, HLA-G, HLA-E, VSIG4, NAP1L3, FPR2, SERPINI2, CGAS, RNF19B, CLEC4A, IFITM1, FGR, CHMP5, TNFRSF10B, CXCL9, ACOT13, CTDNEP1, PARK7, SPPL2A, PSMA2, BMP2K, LY96, NLRC4, PSMA7, TNFRSF1A, HLA-DPA1, PFKFB4, HLA-DQB1, CCR2, CDKN1C, PSMA6, SMARCD3, GRN, PSMA5
